Source: Rummagene, which extracts columns of genes from supplementary tables. Genes are given as human symbols even where the study used another organism, and not in the table's order.

Genes (45): HDAC2, PLOD2, MARK3, ERBB2, NEK9, RPS6KA6, SIGMAR1, SLC5A2, CSNK2A2, RPS9, RDH12, MARK2, COQ8B, IMPDH2, PLAT, RPS8, RPS13, DNMT1, RPL23A, ACTG1, DDR1, RPS17, PRKACA, CSNK2B, NEU1, GSK3B, RPL10, GGCX, SREBF1, CIT, TBK1, FLT4, ERBB4, DHFR, ATP6V1A, MELK, SIRT5, RIPK1, MARK1, EGFR, MTHFR, RPS6, HSPA8, GPX1, VDAC1
Column: 41598_2021_Article_98812.nxml--Gene_name
Caption: Another interesting aspect emerging from inspection of the interactome of Fig. 4 is that **2**  Human proteins that interact with more than one viral protein in the virus–host interactomeTUBA3ENDUFAF1FKBP10ATF6STX10LRRC8ETUBGCP3SLC4A2HYOU1STX6TUBGCP2MAP7D1DDX10WFS1PITRM1ANO6LMAN2CAV1SCAPALG5

Genes (20): SCAP, LMAN2, FKBP10, STX10, PITRM1, TUBGCP2, WFS1, NDUFAF1, TUBA3E, MAP7D1, ALG5, TUBGCP3, CAV1, ATF6, LRRC8E, ANO6, HYOU1, DDX10, SLC4A2, STX6
Column: 41598_2021_Article_98812.nxml--Human_proteins

Paper: PMC8484553
